Paper: PMC12875919
Source: Rummagene, which extracts columns of genes from supplementary tables. Genes are given as human symbols even where the study used another organism, and not in the table's order.

Column: Data_Sheet_1.pdf-0-ACD
Genes (24): AICDA, BLM, C1QC, C6, CARD9, CD3D, CD70, CFD, CFP, COL7A1, CSF3R, CYBC1, ERBIN, FANCC, FAS, FOXN1, HYOU1, IFNGR2, IL10RA, IL18BP, IL36RN, ITGB2, KRAS, LRBA

Column: Data_Sheet_1.pdf-0-ACP5
Genes (24): AIRE, ARPC1B, BLNK, C1R, C7, CD3E, CD79A, CFH, CFTR, CTC1, DBR1, DNASE2, ERCC4, FASLG, FOXP3, HAVCR2, ICOS, IL10RB, IL1RN, IL6, IRF3, ITK, LACC1, LYST

Column: Data_Sheet_1.pdf-0-ACTB
Genes (23): AK2, ATM, BRCA1, C1S, C8A, CASP10, CD3G, CD79B, CFHR1, CHD7, COPA, CTLA4, FANCE, FAT4, FPR1, HAX1, ICOSLG, IL12B, IL21, IL6R, IRF4, JAGN1, MAD2L2

Column: Data_Sheet_1.pdf-0-ADA
Genes (25): ALPI, BRCA2, C2, C8B, CASP8, CD40, CD81, CFHR2, CIB1, CTPS1, DOCK2, EXTL3, FANCF, FCGR3A, G6PC3, HELLS, IFIH1, IGLL1, IL12RB1, IL21R, IL6ST, IRF7, JAK1, LAT, MAGT1

Column: Data_Sheet_1.pdf-0-ADA2
Genes (28): AP1S3, B2M, BRIP1, C3, C8G, CCBE1, CD40LG, CD8A, CFHR3, CIITA, CR2, CTSC, DOCK8, FAAP24, FANCG, FCHO1, G6PD, HMOX1, IFNAR1, IKBKB, IL12RB2, IL23R, IL7R, IRF8, JAK3, LCK, MALT1, RIGI

Column: Data_Sheet_1.pdf-0-ADAM1_7
Genes (27): AP3B1, BACH2, BTK, C4A, C9, CD19, CD46, CDCA7, CFHR4, CLCN7, CSF2, CXCR4, DEF6, EFL1, FADD, FANCI, FCN3, GATA2, HPS1, IFNAR2, IKBKG, IL17F, IL2RA, INO80, IRF9, KDM6A, LIG1

Column: Data_Sheet_1.pdf-0-ADAR
Genes (28): AP3D1, BCL10, C1QA, C4B, CARD11, CD247, CD55, CEBPE, CFHR5, CLEC7A, CSF2RA, CYBA, DKC1, ELANE, FANCA, FANCL, FERMT1, GFI1, HPS4, IFNG, IKZF1, IL17RA, IL2RB, IRAK1, ISG15, KMT2A, LIG4, MASP1

Column: Data_Sheet_1.pdf-0-ADGRE_2
Genes (27): APOL1, BCL11B, C1QB, C5, CARD14, CD27, CD59, CFB, CFI, CLPB, CSF2RB, CYBB, EPG5, FANCB, FANCM, FERMT3, GINS1, HPS6, IFNGR1, IL10, IL17RC, IL2RG, IRAK4, ITCH, KMT2D, LPIN2, MASP2

Column: Data_Sheet_1.pdf-1-MCM4
Genes (16): NCF4, NHP2, PGM3, POLD1, PRKCD, PTPRC, RFXAP, RNF31, SBDS, SKIC2, STAT1, STXBP2, TCIRG1, THBD, TREX1, WIPF1

Column: Data_Sheet_1.pdf-1-MEFV
Genes (18): MVK, NCSTN, NLRC4, OAS1, PIK3CD, POLD2, PRKDC, RAB27A, RBCK1, RHOH, STAT2, TAP1, TCN2, TICAM1, TOP2B, TRIM22, UNG, WRAP53

Column: Data_Sheet_1.pdf-1-MOGS
Genes (20): MYD88, NFAT5, NLRP1, ORAI1, PIK3R1, POLE, PSEN1, RAC2, REL, RIPK1, RORC, SEMA3E, SNX10, STAT3, TAP2, TINF2, TP53, TRNT1, USB1, XIAP

Column: Data_Sheet_1.pdf-1-MRE11
Genes (19): MYSM1, NFE2L2, NLRP12, OSTM1, PLCG2, POLE2, PSENEN, RAD51, RELA, RPSA, SKIC3, SP110, STAT5B, TAPBP, TERT, TIRAP, TPP1, USP18, XRCC2

Column: Data_Sheet_1.pdf-1-MRTFA
Genes (18): NBAS, NFKB1, NLRP3, OTULIN, POLR3A, PSMB8, RAD51C, RELB, RTEL1, SH2D1A, SPINK5, STIM1, TFRC, TLR3, TPP2, TTC7A, VPS13B, ZAP70

Column: Data_Sheet_1.pdf-1-MS4A1
Genes (20): NBN, NCOR2, NFKB2, NOD2, PALB2, PMS2, POLR3C, PSMG2, RAG1, RFWD3, SAMD9, SH3BP2, SPPL2A, STK4, TBK1, TGFB1, TMC6, TYK2, VPS45, ZBTB24

Column: Data_Sheet_1.pdf-1-MSH6
Genes (20): NCF1, NFKBIA, NOP10, PARN, PNP, POLR3F, PSTPIP1, RAG2, RFX5, SAMD9L, SLC7A7, SRP54, STN1, TBX1, TGFBR1, TMC8, TRAF3, UBE2T, WAS, ZNF341

Column: Data_Sheet_1.pdf-1-MSN
Genes (15): NCF2, NHEJ1, NRAS, PEPD, POLA1, PRF1, PTEN, RANBP2, RNF168, SLX4, SRP72, STX11, TCF3, TGFBR2, WDR1
